Source: Rummagene, which extracts columns of genes from supplementary tables. Genes are given as human symbols even where the study used another organism, and not in the table's order.

Genes (5): PDK4 LMAN1 PAK6 HBB GPX3
Column: JOE-24-0190.nxml-Table_3-Unnamed_5

Genes (11): TNFRSF12A UBE2J1 SLC2A13 PAK6 YWHAZ PDK4 LMAN1 PDZD8 GPX3 HBB MAP1B
Column: supplementary_materials.pdf-2-Gene

Paper: PMC11850051
